Paper: PMC10731269
Source: Rummagene, which extracts columns of genes from supplementary tables. Genes are given as human symbols even where the study used another organism, and not in the table's order.

Column: Data_Sheet_2.docx-0-Gene
Caption: Patient data. Contains a summary of patient data. Case-wise description including analysis, results, genes, clinical information, seizure semiology, EEG pathology, therapy response, NDD, dysmorphology, and cMRI findings  Click here for additional data file
Genes (95): SLC1A3 CACNA1A PLP1 PACS2 ETHE1 CDKL5 KCNT1 PNKP GRIN2A STXBP1 RAB3GAP1 NR0B2 MBD5 MECP2 SCN2A ARHGEF9 TREX1 CACNA1G DYNC1H1 CAD LYST ARID1B EPM2A KMT2C DARS1 EIF2B2 COL4A1 SETD5 CSNK2B POLG SETD2 CAMTA1 L1CAM ZBTB18 RORA PPP2R5D ATP1A3 SNAP25 CDC6 GRIN1 GRIN2D TSC2 SETD1B MT-ATP6 VPS4A JAM3 WDR26 BCL11A PCDH19 GRIN2B SLC6A8 FLNA SLC13A5 CTCF IQSEC2 SLC16A2 KIF5C VPS13B KCNA1 BTD AP2M1 RELN CASK KCNQ2 GABRA1 STX1B ACTN2 HCFC1 SCN8A NCDN ARFGEF2 SETD1A YWHAG ASH1L SCN1A CACNA1E WASF1 KIF11 MTOR SLC2A1 SLC6A1 PRRT2 NARS1 STAMBP CYFIP2 CHD4 ANKRD11 RORB SHANK3 TRPM6 FBN1 FBXO11 GNB1 KDM6B NAA15

Column: Data_Sheet_1.xlsx-Table_1-Actionable_Genes_McKnight_et_al_Neurology_Genetics_2021; Data_Sheet_1.xlsx-Table_3-Neuro_Genet_2021_actionable_POLG
Caption: identified, that did not also occur in the younger age group ≤ 12 y (**Supplementary Table 4**)  Overlap of genes identified in patients ≤ 12 y and >12 y. Contains of list of genes that were identified only in patients ≤ 12 y, (70 genes) both in patients ≤ 12 y and >12 y (13 genes) and only in patients >12 y (none)  Click here for additional data file
Genes (26): NHLRC1 CHD2 GLRA1 LGI1 ATP1A3 TSC2 CACNA1A TSC1 SLC2A1 SCN8A SLC6A8 KCNH2 NPRL3 KCNT1 SCN1A KCNQ2 SCN2A PCDH19 ALDH7A1 CDKL5 POLG SLC6A1 STXBP1 EPM2A DEPDC5 PRRT2

Column: Data_Sheet_1.xlsx-Table_2-Genes_83; Data_Sheet_1.xlsx-Table_3-Genes_VUS_PV_this_study; Data_Sheet_1.xlsx-Table_3-Unique_Genes_83
Genes (82): GABRA1 EIF2B2 SLC13A5 SCN1A ARFGEF2 RORB KMT2C PLP1 BCL11A KDM6B CAMTA1 LYST CAD DYNC1H1 L1CAM SCN2A YWHAG CACNA1G SNAP25 SLC6A8 STXBP1 NCDN KCNT1 SCN8A CHD4 SETD1A FBN1 ARID1B EPM2A KIF11 GRIN1 RELN ATP1A3 ACTN2 HCFC1 SLC2A1 MT-ATP6 CACNA1E SLC1A3 NR0B2 IQSEC2 SETD5 CSNK2B JAM3 FBXO11 KIF5C CASK SHANK3 ZBTB18 TRPM6 CACNA1A MECP2 KCNA1 PPP2R5D STX1B KCNQ2 AP2M1 GRIN2B ETHE1 PACS2 PCDH19 WDR26 SLC6A1 ASH1L SETD2 ARHGEF9 RORA COL4A1 TSC2 GRIN2A SETD1B PRRT2 STAMBP POLG FLNA MTOR SLC16A2 MBD5 CDC6 NAA15 ANKRD11 CDKL5

Column: Data_Sheet_1.xlsx-Table_2-all_patient; Data_Sheet_1.xlsx-Table_3-Actionable_Genes_in_this_study_17
Genes (17): TSC2 SLC6A8 CDKL5 EPM2A SLC2A1 KCNT1 CACNA1A SCN2A SLC6A1 PCDH19 PRRT2 ATP1A3 STXBP1 SCN1A POLG KCNQ2 SCN8A

Column: Data_Sheet_1.xlsx-Table_2-12; Data_Sheet_1.xlsx-Table_3-Actionable_Genes_in_this_study_8
Genes (8): SLC2A1 SCN2A EPM2A POLG SCN8A ATP1A3 KCNQ2 SCN1A

Column: Data_Sheet_1.xlsx-Table_3-Genes_VUS_PV_this_study_1; Data_Sheet_1.xlsx-Table_3-Unique_Genes_68
Genes (67): YWHAG SNAP25 PRRT2 KCNA1 EIF2B2 NAA15 CDKL5 DYNC1H1 MBD5 SLC13A5 CACNA1E CAMTA1 KDM6B PLP1 PACS2 SETD1B SLC6A1 GRIN2A COL4A1 ARFGEF2 GRIN2B NCDN SETD2 ZBTB18 ASH1L CACNA1G KIF5C SETD1A CDC6 FLNA SLC1A3 SETD5 CHD4 IQSEC2 MT-ATP6 TSC2 CSNK2B MECP2 RORB JAM3 CASK SLC6A8 SLC2A1 L1CAM PCDH19 GABRA1 CAD SCN8A ANKRD11 GRIN1 NR0B2 ARHGEF9 ETHE1 ACTN2 CACNA1A KCNT1 SCN2A RELN ARID1B STXBP1 WDR26 SCN1A RORA SLC16A2 LYST STAMBP BCL11A

Column: Data_Sheet_1.xlsx-Table_3-Actionable_Genes_in_this_study_13; Data_Sheet_1.xlsx-Table_4-common_genes_0-12_12_13
Genes (13): SLC6A8 CACNA1A SCN1A PCDH19 TSC2 SLC6A1 PRRT2 CDKL5 SCN8A KCNT1 STXBP1 SLC2A1 SCN2A

Column: Data_Sheet_1.xlsx-Table_3-Genes_VUS_PV_this_study_2; Data_Sheet_1.xlsx-Table_3-Unique_Genes_19
Genes (19): SLC2A1 AP2M1 MECP2 SHANK3 SCN8A POLG TRPM6 ATP1A3 FBXO11 SCN2A FBN1 KIF11 MTOR PPP2R5D SCN1A EPM2A HCFC1 KMT2C KCNQ2

Column: Data_Sheet_1.xlsx-Table_4-only_0-12_70
Genes (69): GABRA1 MT-ATP6 CASK KCNA1 TRPM6 SLC16A2 SLC1A3 FLNA IQSEC2 ZBTB18 JAM3 CDC6 ANKRD11 AP2M1 CACNA1E ETHE1 ARHGEF9 KIF5C BCL11A NR0B2 EPM2A SHANK3 CAMTA1 NAA15 KDM6B POLG CACNA1G CSNK2B SLC13A5 DYNC1H1 CAD ACTN2 KIF11 CHD4 EIF2B2 ARID1B LYST ATP1A3 HCFC1 SETD1A FBXO11 SETD5 ASH1L WDR26 STX1B SNAP25 GRIN2B MBD5 SETD1B COL4A1 FBN1 ARFGEF2 PACS2 SETD2 PPP2R5D RELN STAMBP MECP2 KCNQ2 GRIN2A GRIN1 MTOR L1CAM YWHAG PLP1 RORA KMT2C NCDN RORB
